Paper: PMC7550729
Gene lists read by software from the paper's tables and supplementary files (Rummagene). Names were converted to human gene symbols, whatever the organism studied; row order is not kept.

Column: fneur-11-576465.nxml--Genes_related_to_dementia
Caption: positioned around the tandem repeat of mononucleotides that was considered to cause false positives. **Table 3**  Top 15 variants detected in genome association studiesSYNJ1DJ-1APOEATP13A2FBXO7DNAJC13DNAJC6APPLRRK2VPS13C
Genes (5): APOE, APP, MAPT, PSEN1, GRN

Column: fneur-11-576465.nxml--Gene
Genes (10): DNAJC13, FBXO7, PARK7, APP, LRRK2, ATP13A2, APOE, DNAJC6, VPS13C, SYNJ1
